Paper: PMC9991002 (part 5 of 6)
Gene lists read by software from the paper's tables and supplementary files (Rummagene). Names were converted to human gene symbols, whatever the organism studied; row order is not kept.

Column: supplemental_table_s5_ddac264.xlsx-DEXSeq_gp1-Table_S4_Results_of_DEXSeq_Analysis_in_group1_gp1
Caption: are potentially contributing to EDMD, given their functions. All results can be found in **Supplementary Material, Table S5**  Click here for additional data file
Genes (2285): CAPG, RSRC1, HDAC9, PDPK1, SRP14, SLA2, SEPTIN11, TBC1D22A, DPH6, SYT6, SLC38A2, TMED2, IGF2BP3, PRKCSH, BRD10, TMEM248, UPF3A, CAB39, DHPS, TSC22D2, ACTB, MFGE8, PDE4DIP, ATP11B, LAMC2, ASCC3, PIGO, RNASEH2B, TTC3, TNS1, M1AP, ROMO1, EHBP1L1, GTF3C3, WDR13, OGFRL1, AP4M1, NKTR, TSPAN3, ZDHHC17, GNRHR, TAFA2, ZFR, ACTR3C, ZNF518A, TNS3, COPZ1, ARID4A, DPYSL2, MORC4, CEP120, NOC2L, TSC2, CDC14B, SNED1, HADHA, SCX, RALGAPB, ATN1, MISFA, ELOC, FXR2, ERGIC1, GXYLT1, TRAPPC12, MMP23B, EVC2, IFT46, ITGA9, CDT1, CCNL2, ALOX12, SCAND1, HEXB, MYH3, LSM8, RAB13, ACVR2A, NBPF14, DLG2, AFDN, MKRN1, NPHP1, FTCDNL1, SIN3B, CAMK2D, SLC38A10, PRKAA1, FGFR1, HYCC1, BNC2, SETD4, YWHAB, EIF1AD, PALM, GPNMB, JUND, NFIB, LARP6, DHX32, BIRC2, TCEAL4, TEFM, PFKM, TMTC3, MCM5, CD24, NRBP1, GLIS2, ARMCX6, NLN, LIFR, ADGRA3, QKI, RNGTT, TBPL1, EFEMP1, RPLP0, UBE2R2, COL1A1, AASDHPPT, CUTA, ACSBG1, XBP1, BCR, FEZ1, CAMK2G, ZBTB47, PHF14, GPR137, HSPA4, FSTL3, MID1, DENND5A, TRPM4, MTHFD1L, ZNF227, CFL2, IMP3, RBM12B, CD72, SMAD7, LYPLA1, TIAL1, UGP2, LIMA1, STAT2, NIBAN1, SLC1A7, PRMT2, JSRP1, PLOD2, GNAL, WBP1L, TMEM184C, ZFP1, SETX, TACC1, ELOVL5, ADCY3, CLTC, NEIL1, CENPO, PIP5K1A, PTPN11, CCDC152, RARRES2, TPM3, ABCC2, PCNX1, MYL1, ANO10, TMEM59, SMARCAD1, SEPTIN9, GLMP, SNRPB2, JCAD, MTSS2, WIPI2, MMP24, C19orf12, ANKS1B, MAT2B, NEBL, RECK, FBN1, CINP, AP2B1, TRAPPC2L, SMIM12, CDKN2A, TRA2A, CSTF1, CASP7, USP19, ALG13, HNRNPH1, SEC63, EVI5, PDCL3, GPX3, GAREM1, TMEM65, EEF1A1, NHLRC2, CCND2, RAPGEF1, CCDC200, ERCC6L2, EXO5, LYRM1, SOCS5, RNF217, PARP4, OLFM2, ANGPTL2, RPS4X, MECP2, CERS6, COL6A3, PHF19, SEM1, BZW1, BLTP1, TM2D1, B3GALT4, CMSS1, SAR1B, NDUFA3, ITGA7, ZNF718, LMAN2L, GRB10, FERMT2, ATP6V1E1, KIF13A, CAMSAP1, ALPK1, SQSTM1, MAPK14, FREM1, SPATS2L, CHRNA1, PLCB3, ZFAT, STAC, PSMA5, MGST3, PYGL, BCKDK, UBE3C, FASTKD2, GTPBP4, LIG1, EXOG, LYRM2, ENTPD6, SDK1, TAX1BP1, SLC39A10, CDC16, MAPK3, ZNF444, MKNK2, PGM1, RMDN1, CENATAC, PCGF3, GATD1, COL11A1, RBM24, KIFC3, ARMCX2, SPAG9, MIA3, NEK10, USP12, PDZD7, XPNPEP1, ILKAP, ZFYVE19, SRPRA, BUD31, UBR1, PKD1L2, HAGH, GPX4, RNF181, UBE3B, ACYP2, SUB1, SECISBP2L, NAMPT, NAALADL1, MPZ, UBA5, TXN, TAP1, MAGOHB, PRPF40A, CREBBP, STK40, GOLGA8A, RBM39, AKAP1, RPL15, PCM1, CALCOCO2, SMG7, PAMR1, IRF3, DDHD2, CREB5, CYB5R2, UBAC1, CLCN5, GATB, SNRNP40, SMAD2, PSMD4, PSMA4, OGN, ARHGEF3, C1orf198, UGDH, PAPOLA, CAV3, MEA1, WASHC4, FNDC4, UGGT2, FER, RIPOR3, RARRES1, UBE3D, TOM1L1, CDNF, MTX1, APP, LMNA, B3GALT9, DIAPH2, C14orf39, ATP5MJ, PIAS2, GRSF1, H4C8, MYL12A, LGALS3, GARS1, MLF2, ARRB1, GOLGA4, DRC8, COL4A1, CDYL, ALDH1A1, ATP9A, ZNF543, TXNRD1, PPP1R1B, NFIX, DERL1, ADCY2, NIPBL, PHC3, TIMM44, HAS3, EIF4E2, SLC12A2, BAX, POLR2I, CHTF8, VGLL2, TMEM120A, PFN1, MYH4, PPP6R3, DMAP1, PRICKLE2, IL17RA, MDM4, TMEM218, PLXNC1, ARL17B, MYEF2, CDC42EP3, RPUSD4, SYMPK, CEP83, RCN2, TTC31, N4BP1, POGLUT3, PPP1R12C, PIKFYVE, STAMBP, SHQ1, KLF3, TEP1, DECR1, TXNL1, XPO1, TRMT13, CEP70, GAPDH, PAX8, CNN3, SLC4A4, MIB2, IFITM3, FRAS1, LTBP4, ZFHX4, SIAH2, B4GALNT3, RBIS, LDLRAP1, NSUN2, EIF3E, APLP2, AVL9, PDGFRB, UFC1, HMGCR, CLIP4, FLNA, AGTRAP, EEF1D, SETD7, COMMD6, PSMB7, NUBPL, TIMCC, FAM177A1, TPM2, EIF2AK1, DNAJC12, DNAJC19, ZNF451, ATG10, CBLN3, LSM14A, SERPINH1, UBE2E3, CRELD2, LONRF1, CD36, DLGAP1, CLIP1, GGA2, AKR1C2, PSMG3, SOS1, CSDC2, FNDC3A, PC, ANXA4, SS18L1, SLC66A2, METTL5, SENP8, SAMD11, ME1, LRRC42, TRPC1, TET2, TAMALIN, ARHGAP12, HSD17B7, MLLT10, PYROXD1, EOGT, SMIM8, CYB5A, IGFBP3, SUSD2, COG2, GYPC, MFAP5, SHPRH, MLLT3, CEP131, FH, SAR1A, PAPSS1, ACAP3, GRIA1, MEAK7, HIC1, ZNF74, GNAS, SNRPD1, SUCLA2, ZNF623, CTSB, CDV3, SMC6, GANAB, NMT1, ATP2A2, SPON2, FRMD3, ECHDC1, IQCK, TRABD2A, CCDC80, GET1, SRSF11, UQCC2, ASPH, TASOR2, PLPP5, TNNI1, MYH1, COX20, CDK11B, NPAS2, SRSF9, CFAP44, SPCS2, ADGRL1, IL13RA1, ZNF528, HMGA2, NUP58, XTBD1, QTGAL, GDI2, TUBB2B, DVL3, C8orf34, IFI44L, HNRNPC, RAN, FAM234B, GOLGA8B, HTRA1, ZNF274, COG5, NDUFV3, DBP, PLXNA2, UBE2Q2, TRIM65, SELENOS, NDEL1, RUNX1, INO80E, CCNG2, FNDC5, ERBIN, OCIAD1, RGL1, HINT1, HNRNPA1, HYOU1, FAP, BTBD3, CALD1, GFRA1, JPH2, SH3YL1, ATG16L1, ENO3, MED28, RAE1, LMBR1L, CDK5RAP2, SF3B1, ANKMY1, CCZ1B, HEG1, FLRT2, ORC3, DIDO1, YPEL5, APBB1, METTL3, RASSF8, FLNB, PLIN4, B2M, DDB1, NBEA, CHID1, MYL5, HDAC5, ARID1B, BAD, MEIS3, HDAC7, ZBTB18, ANK1, LYPLAL1, BBX, IDH1, IFI16, CCT5, PSCA, SGCE, OAZ2, NPR3, SELENOO, PDK1, PSMA3, PCDH9, RPS9, ARHGAP5, DIP2A, LSM12, PTER, FBLN2, STC2, GYS1, GFM2, PPM1G, HIBCH, IL7, LRIG3, RNF167, TRAPPC2, ATXN2, TKT, NTNG2, KCNN3, S100A6, PPP2R1A, ANKRD13D, SCO1, TSNAXIP1, CYREN, ERICH1, UNKL, RABEP1, CHTOP, TMEM138, ZFTA, RIOK3, COQ8B, CMTR2, FBXL5, FAM174A, PDHB, AKR1B1, ATL3, IPO9, PHF21A, TNRC18, THEM4, METTL21A, METTL22, CIMIP2B, TP53, PDZRN3, GPSM2, TRPM3, SLF1, EMC8, MLEC, WTAP, FBXW11, CEPT1, NAGK, PLD1, CYP2E1, AFG3L2, BACE1, CIDEB, TTC17, CBFA2T2, HPS5, PHKB, SPG21, ZP3, BOD1L1, PRDM2, PTS, LGALS1, ZNF530, COL21A1, SLC25A12, TUBA1A, GUSB, FBXO38, WIPI1, KDM5B, CACNA2D1, YRDC, MAP1A, DMAC2, IGFBP2, TAPT1, ALG2, RFX5, MMP14, SRRM2, COL9A3, SNRPC, RTRAF, S100A4, ATP5MC1, D2HGDH, KLHL36, FOXRED1, HNRNPAB, BBS9, PKN3, TRIO, DMXL1, ANKRD11, MIF4GD, DEGS1, PDIA6, RFC5, HNRNPR, HSPA5, CCND1, ERP29, NECTIN2, TP53BP2, SDHC, TMEM181, BCLAF1, PSMD14, TNS2, CYB5D2, EPS8, CTNNA1, ARRDC4, EXOC7, USP7, ATP2B1, SGIP1, KDM5C, MYL11, CCDC90B, ARHGEF12, CUL3, CENPV, ZNF546, MSRA, CASQ2, RCCD1, MAST4, CDIN1, EVA1A, SGSM2, WTIP, RECQL5, TGFB1I1, RNPEPL1, DCHS2, DNASE2, NBPF26, TMEM80, CEP290, SNRK, CCDC110, FANCC, METRNL, AGO4, DOK4, FBXO34, PMP22, NBPF15, PWWP3A, BNIP3L, EPC1, GBE1, PRG4, MACROH2A1, LRRN4CL, SNX18, BECN1, SULF1, PPFIBP2, RHOT2, ANK2, FOXP1, EEIG1, QTRT2, SLC49A4, RLIG1, RMC1, CREM, TPM1, NDRG4, RUVBL2, SORBS2, SUCO, ACVR2B, ALDH7A1, RPS27, ARL16, NIN, RNPS1, ANKRD44, STK24, FDFT1, DNAJC13, TMEM44, RPS4Y1, HARS1, MGP, TMEM263, TUBE1, CTSC, PIGL, INPP4A, AKAP6, DNASE1L1, RGS9, TDG, ELP4, SFPQ, ACAT1, CBR4, UTP20, AP4S1, PRRX2, ACSL5, MPC1, TMCO1, MRAS, DENND4C, TMEM182, TMTC1, PDXK, PSMB1, DOCK11, FOXO3, SPECC1, PLEKHG4, GSTP1, RARS1, ARHGAP21, CCNB1IP1, GALK2, MLLT6, IRAK1BP1, TRMT44, DIS3, CHI3L1, SYDE2, CASP4, PRKAG2, WDR1, ANKRD1, MRPS25, TP53I11, NCSTN, MAN2C1, DTNA, DDB2, SMPD1, NTPCR, ENY2, ZNF584, ARMH1, DCBLD2, PANK4, ABCA8, PTP4A2, SERBP1, RPAP1, OTUD5, NBPF1, ADGRG6, TGFBR2, AP5M1, GTF3A, SAP30BP, PLIN3, GADD45GIP1, RPS24, LANCL1, GDAP2, RALB, STAT1, ETFDH, HOXC11, ZDHHC2, MAPK10, EPHA2, CRYBG3, SMARCA1, SCLT1, ARMC9, TMEM161B, CSNK2A1, C5orf63, COMP, FRMD4A, ERGIC2, GNAQ, GNPTAB, C5AR1, NAA25, PIGB, SCAF11, FDX1, POLR3A, GPCPD1, PSMD6, PSAP, ITPR3, SPTAN1, EDF1, LPIN1, HPS3, C1orf56, HDDC3, IQSEC2, COL18A1, LONP2, PPME1, TEAD1, IL18BP, PRKCZ, COQ6, TNNC2, STRADB, CALR, HFE, ANKRA2, TMEM259, ISYNA1, LAMA4, PCNX4, ADI1, GSE1, LAMTOR5, SLC20A2, FZD3, SPNS2, SLC25A35, ZBTB38, AK2, PAWR, RHOA, FAR2, ITGB1BP1, MCU, PPP1R12A, ZNF644, A2M, SSBP4, ODF2, CCZ1, CNOT1, CNOT2, ARPC5, SLC3A2, MRPL51, RYR1, NDUFAF7, CTDP1, RNH1, GSPT1, ULK4, ADARB1, NUP153, THOC2, CYRIB, DYNC1LI2, METTL9, LGR4, PDAP1, SPG7, ANP32A, BTF3L4, MKLN1, LARP7, HMGB1, COL24A1, REPS1, ACO2, CTSZ, AOX1, DKK1, COL1A2, ETFRF1, MED16, PRKAB1, SREK1, RUVBL1, SVEP1, PTCD3, PDLIM3, BTBD7, GRIA3, RTN4, SLC44A2, PPP1R2, PLXNA1, RCAN1, VAPA, ABR, XRCC3, CDH15, METRN, ELL2, XPO5, YBX3, GREB1L, LAMC1, NAE1, CD44, PDE4B, STMP1, FOXK2, NDUFB5, TLN2, HNRNPA2B1, SLC25A22, TAF5, CRLF1, C5, CNTRL, ATP9B, NBR1, CMPK1, P4HB, ZNF880, NCBP1, EMP1, IFT27, ZBTB44, SGPL1, PMS2, CD151, THAP3, MRE11, OGA, RUNX1T1, RPS6KB2, CLPTM1, MYO1C, SCOC, FAM120AOS, STK10, BCAP31, MRFAP1, ANXA6, DYNLL1, CAPZA2, RELN, C11orf24, FGD4, FAM131A, LAMB1, OSBPL8, AHI1, LRIG2, MCFD2, PRR3, GLRX3, PNPLA4, DAAM2, PSMD1, C9orf85, MYL9, DMXL2, MID2, TXNL4A, MYLK, RRAS2, FEZ2, VPS13C, RDX, SPAG7, UBA6, SPIDR, SLC20A1, PTK2B, STARD3NL, KDM4B, LEMD2, PLRG1, TPM4, FTO, ATXN7L3, NIT2, NBPF8, NCOR2, STK3, GSN, EEA1, UBE2G2, CCDC28B, DR1, CCNY, NEB, CRTAP, ARMCX3, SLC37A3, PPFIA1, MX1, PIH1D1, FAM227B, ZHX3, JKAMP, TNNI2, HGSNAT, CD82, PHF2, PDE4D, RER1, FGGY, NEK6, SMG6, AIMP1, TNPO1, POLR1A, SLC35B4, LMO4, TMEM134, DOCK10, KLHDC2, ARHGAP45, FBXW4, SRSF10, ZNF33B, NAALAD2, AGPAT4, RAB18, PCMT1, FAM3A, MRPS18C, HDLBP, B4GALT5, FLVCR1, SCRN1, PLK3, MFF, PLEKHO1, ZNG1E, TUBB6, SERPINB6, PTBP2, HSPA12B, SMYD2, ARMC8, SAMD4A, CCDC88A, PRKG1, UQCRC2, RPS27A, CTBP2, GPR107, HS6ST2, RPAIN, CTU2, DMAC2L, MYOF, SRP68, RBM28, TNPO2, CRYBG1, GATM, JADE2, WDR4, VIM, TTC1, MSL1, SMPD4, GOLPH3L, SLC44A1, POMZP3, NIT1, DTWD1, CCDC159, RHOBTB3, RPS18, APOL2, RASGRP3, CAPRIN2, DNAJC17, KLF13, PML, CTNNB1, RBFOX2, CHLSN, KCTD2, GLS, MDH1, PLBD2, CAV2, APRT, USP38, CYB5R4, PRMT7, UQCRQ, KCNMA1, ELF2, CARD8, TCN2, SEC13, SYNE3, SLC4A7, TSPAN14, FYN, MGST1, HACE1, SPATA6, TFDP2, CDC42EP2, SUGP2, RAD23B, RFX3, ARHGAP27, BLTP3B, LY6K, MYH9, OSBPL3, RPS6KA5, ABCC9, ATM, DLD, OTUD4, SET, EIF5B, RANBP17, XRCC5, FBLN5, RMND5B, RBM17, ENAH, ZC3H14, IQCB1, EXOSC1, ACKR4, CMIP, CRLF3, RPL37, FASTKD1, MTHFD1, RSRC2, EIF3J, AP3D1, TUSC3, FARP1, WSB1, PADI1, DNAI4, ERH, RPL19, ANKZF1, FIS1, CCT3, PRR16, ARHGEF2, FAAP20, SKIC8, PTPRS, TTC28, USP47, PREPL, C15orf40, TPI1, TTC8, ARFRP1, ERRFI1, ATG14, TMT1A, RELB, MMP16, EMP2, RND3, EMILIN2, EIF3D, CFH, VDAC2, MAPK7, CBL, RIOK1, RCAN2, SMARCB1, PCED1A, GPBP1, IFT25, LRP1, DDX18, MYO1B, FBXW7, NBPF19, TRAPPC3L, PES1, EEF2K, PRUNE2, REEP1, MTF2, PIK3C3, NARS1, MYH8, CHCHD10, BAG5, NAV3, TOR1AIP1, DAPK2, RNF115, SYTL2, SRSF3, SMIM19, CFAP92, ANXA1, CTPS1, PLCXD1, TIMP3, ENDOV, UQCRB, WWTR1, PPP2R5D, IGHMBP2, LUM, HNRNPU, PRPF38B, PTRH2, HIPK3, DEK, RPL24, NGLY1, INTS8, ELMOD3, MDN1, TMEM165, ARPC2, TNFRSF1A, RIN2, NAV2, ACOT2, IL15, PIAS1, RGS14, STK25, MRPL18, AMD1, OXCT1, AKAP10, FBXL2, PIM3, PDE3A, NAA50, VWCE, POLR1B, POLR2G, RALY, PCYOX1, B3GNT4, MAP4K3, DPP9, SYNJ2, RBM45, DNAJC2, IBTK, ATXN7L1, GCAT, ACIN1, ZNF846, MRPL52, C12orf60, ACTR10, CDKAL1, NEDD4, ACP1, RPS5, EMB, BCL2L1, TRNP1, EAF1, TRDN, PAIP2, PHYKPL, DNM2, B4GALT2, XYLT1, RGMB, PRKDC, ELMOD2, CDKN1A, HADHB, RYK, POLR2E, KIDINS220, FADS3, DCAF5, PACS2, UBQLN1, RIPK1, SLC16A4, NR3C1, CHD6, MEST, EPS8L2, CNN2, VTI1A, CLEC16A, POLR3E, PTPRG, COX7A2, PTPA, NEDD1, GPC1, SNX12, NEO1, PDCD11, LRMDA, MTX2, GPBP1L1, PLTP, SLC35E2B, MRPL27, ZNF621, MYSM1, RNF139, MORF4L2, NUDT7, HDAC8, PDE5A, NPLOC4, MTCL1, EML4, TRAK1, NAP1L1, CAAP1, ADAM12, RNF123, ELOVL6, CWF19L1, RPL41, PGM3, FRYL, GRIP2, CBS, RPS25, RBM25, SH3D19, JMJD1C, SHISA9, TBC1D23, SUDS3, CSNK1G2, CAST, ATP1B3, ARHGEF28, WDR33, SNX13, ACBD3, HSPA9, CCNC, UBXN7, RBM26, PODN, CHORDC1, SATB2, TPP2, BBIP1, SCPEP1, ACADVL, MEIS2, TNFAIP8, OCRL, PBX1, AP1S2, TRPM7, TYW5, MTERF4, PCID2, RAI14, JUP, CLEC2B, PHTF1, TDRKH, TRIM69, HMG20B, OSCP1, RPL31, COA1, CTBP1, ACACA, WIPF3, NCAPD3, LOX, PDE7A, CNOT12, FKBP8, DEF8, CTCF, ARHGAP29, BICC1, POGZ, KANSL1L, EBAG9, BCL2L13, TSPAN5, BCHE, TCAF1, ARHGAP26, TAF1, HDGF, NUDCD3, MGA, NCBP2, RERE, PEX1, SESN3, ZFAND6, UCP2, ATP6V1C1, CCDC71L, DYRK1A, MED27, RPL37A, BZW2, CCDC50, PPP2R3C, PIGF, ZXDC, CD47, CELF2, VDAC1, FAR1, YBX1, KIAA2013, RPIA, RBM33, SLC8A1, DLG1, MORF4L1, KMT2E, RAPH1, PLCE1, MYL4, AMMECR1, SLC12A6, TOR1AIP2, RBFOX1, STAT3, PRPSAP1, NSMAF, RBM3, S100A10, ZNF273, OPLAH, XKR6, CAPZA1, CXXC5, COL5A2, NHLRC3, ATAD1, SERINC1, C14orf119, ENO1, KDM5A, FGF7, CHP1, CNDP2, RUFY3, DPP4, PIGN, PZP, STARD13, MCPH1, PDE1C, BACE2, FRMD6, LRP4, UNC13B, SKA3, ANKRD17, PTX3, ANKS1A, PSEN1, LXN, MIB1, CEP152, POLR2H, ZC3HAV1, TPBG, GTF2IRD2, COX7A2L, DDX6, ATF4, SMURF2, ZDHHC3, LZIC, MRC1, MOB2, RPAP2, SPON1, ANKRD6, TCF4, CPSF4, MAPK8, FAT1, CYBRD1, DENND2B, POLR1G, ANKRD28, SYNE1, MYL12B, ENO2, EEIG2, NPEPPS, NCAM1, LRCH3, SLC18A2, COXFA4, CRIPT, MYH13, PPIA, ERI3, POLR2B, EIF3B, GTPBP1, PIGP, PTPN18, USP36, ARHGAP18, USP53, TMSB4X, VSIR, PPM1F, HES6, MBOAT2, MED15, SHLD2, VSIG10, OAT, RAF1, SRSF5, NRSN2, EXOC4, ARHGEF7, PBX3, SMYD3, LPAR1, EWSR1, TIMP1, TUBB, SLC25A5, PTK2, AGO1, NFX1, STAT6, NKAPD1, ANXA11, R3HDM1, LAMA2, MYH7B, DENR, BSG, CERS2, CAPRIN1, DDHD1, MBD1, ARHGAP32, SPAG1, C4B, ITGA5, PDXDC1, LCOR, DNAJA1, PUF60, VPS8, KCTD16, EYA4, MYDGF, TPD52L2, ATG12, SERTAD4, LRRC75A, SEPTIN6, RNF141, UBR3, STAG1, DACT1, FPGS, PTGR1, RPL9, EGLN1, PPP2R1B, FANCI, USP16, RASSF1, BNIP2, CDKN1C, PARP14, ZCWPW1, COPA, CRAT, SHISA5, TAMM41, VAC14, CDC73, PCDH18, PLOD3, CMC1, NR2C2, CNOT3, CAPN7, CLPP, MTIF3, ZEB2, MYH7, EIF4G1, COL12A1, GLE1, PTCD2, RAB22A, PUS7L, CFAP57, ACOT1, ZC3H8, TRIP12, SMARCA2, TFAM, PHF3, MBNL1, XPOT, IFFO1, CCDC150, SRSF7, CSF1, ATF6, LGALS3BP, NUCB2, EI24, TMEM119, SORT1, CCM2, NNMT, CSNK1G3, RARG, FAM171A2, AMFR, DCAF6, ANAPC5, TXLNA, TALDO1, MRS2, NUDT1, PID1, NSF, PKP4, EHD1, ABITRAM, CDKL1, MTREX, AP1G1, ACSL1, SLC2A5, IGSF10, HSPH1, SELENOP, CHD3, WSB2, RAD9A, PPP2R3B, NUP205, CLASP2, SHFL, CNOT6L, WIPF2, CDC27, PSPC1, PKM, ARG2, ABLIM1, NOL3, GRINA, DDX49, CDK17, DNAAF8, SRGAP2C, ABCA6, KTN1, GMPS, BMP2K, SDC2, SPART, LY6E, CNIH4, AXL, FHIP1B, LRRC37A2, SLC25A25, ITPK1, AK9, MTHFR, EBF1, C12orf75, CREG1, CHPT1, WDR27, ANKRD36, SLC25A44, LPGAT1, ESYT2, AZI2, NT5DC2, PDGFRL, PSMG4, MRPL49, ENSA, ZC4H2, FLII, MYO5A, SPRYD7, ETV1, SH3BGRL, UQCRC1, MAP3K8, TBCK, NEGR1, SEMA4C, TSPAN17, PLEKHA4, UBB, SPOP, BRWD1, TUBA1C, HSPA4L, TNFAIP2, SASH1, FAM216A, ATP5F1A, CDS2, GFM1, FCGRT, YTHDF3, SCYL2, NTMT1, BAG2, ARHGAP44, MTMR14, SULF2, GSDMD, SIAE, PLEKHA1, UTRN, ENOSF1, EPB41L2, NMD3, ZMYM2, ZFAND2A, NMRK1, XIRP1, DGKI, RB1, TANK, CLINT1, OSGIN2, FHAD1, FKBP4, RPLP1, RNF144B, SUPT20H, ATL2, P4HA3, MON2, ZNF93, FKBP10, KDM3A, SELENOW, RPL38, TFG, TRA2B, MAGED2, PIEZO1, TEX10, ITPR1, NUP42, ITGB3BP, NOL7, SVIL, FGF14, NF2, ZC3H7B, RMND5A, VEPH1, PSTPIP2, PPP5C, TET1, ACTR8, ITGB1, CD63, ZNF106, CELF1, AHNAK, RAB21, NREP, SLC25A1, NDUFA10, TNNC1, FBXL4, AIFM2, OGT, SEC24B, LTBP3, DYNC1LI1, SLC41A3, FN1, FAM20A, TSLIG3A, ZCCHC9, VKORC1L1, HECTD1, GTF2A2, SETDB2, MAP4K4, DES, UAP1, EZH1, NCBP3, IARS1, MRPL36, PSMC5, AK5, PPFIBP1, KANSL1, SLMAP, AQR, COMMD2, CXCL16, AGPAT3, ZNF667, TM9SF4, NBPF9, ZNF300, DUSP11, NAP1L4, GPALPP1, CSRP2, DCTN2, CLTCL1, SHISA4, SLC9D1, STARD4, SUPT3H, NOPCHAP1, ST3GAL5, MAP3K7CL, ANKLE2, PCMTD1, SLC3A1, MRPL32, FUS, ATP5F1B, PARP3, TARBP1, PTEN, CPEB2, FGFR1OP2, SEPTIN7, TYW1, RB1CC1, ILK, KRT7, C6orf89, RPS6, RPS6KC1, FXR1, DST, CEP57L1, SCG5, TTC14, SPAG8, ZDHHC7, TM6SF1, C2CD3, RTTN, RNF214, SEPTIN2, TRIM38, YWHAZ, SS18, LMAN2, SLC11A2, ABCD3, TEAD4, FAM204A, AUTS2, ARMC6, MARK3, RXYLT1, DAPK1, PDIA4, TAGLN, CCT2, RIOX2, NEXN, FHOD1, ADD3, DYNC1H1, MOGS, ZEB1, ATAD2B, TIMM50, MUSK, CDK7, MIOS, USP34, MCC, CTTN, GOLM1, HSP90AB1, RASSF3, ANTXR2, VGLL3, FBXO3, DDX31, MINDY3, EPM2A, UBA3, HERC4, GOT1, ADAM9, BLMH, RPS19, MTMR3, KAT8, DBI, BLCAP, FRA10AC1, TLE5, PSIP1, UROD, LRP12, OPTN, ACTC1, UGGT1, GTPBP8, TRIM28, CACNB3, MDFIC, MRPS27, LAP3, CDK13, BAZ1A, PKD2, PRX, TMEM50B, POLR1D, MAP3K4, UHRF2, CTDSPL2, ATMIN, AKT2, LCA5, DEDD2, JAG1, KIF23, NUB1, SDCBP, DFFA, ITGB5, CLK1, C1orf54, TUBA1B, COPG1, NAV1, SRSF8, DDX17, IFT122, SPARC, PPP3CB, ZNF22, RPL7, CD81, ARCN1, TCF12, OBSL1, DYNC1I2, PPA2, ALYREF, KLF9, BRAF, HNRNPF, CALM3, VPS37A, ITM2B, SERPINF1, PDZD2, NUP88, DOCK9, TMEM140, GLRX2, HMBOX1, DYM, BLVRB, IL13RA2, ITGA3, CORO1C, TBCD, CDC37L1, RARA, TP53I13, SYCP3, CNNM4, LUC7L, ARRDC3, TOX4, NEK7, TRIP10, PDE8A, UBXN4, ATP6V1C2, ZNF302, TTC7A, ANXA2, G6PD, KCNIP3, SETD5, PEBP1, EML6, IP6K2, RPL29, TRMU, AKR1C1, AAGAB, MCUR1, KLHL26, TCEAL9, ING3, MAT2A, SF3B2, LRRC28, LYST, EPB41L4A, RALBP1, NAA38, RPL12, P2RY12, KYNU, SEC22B, CFL1, SLC7A7, GPC6, RPL6, RUSC1, VPS26B, DCP2, DLGAP4, OSGEP, TRAK2, USP48, LARS1, PAK1, NME7, PIN4, TGIF1, KCTD18, THBS1, ASAP1, AFMID, RAB2A, SPIRE1, PHF20L1, HABP4, SMARCD3, PARD3B, PAAF1, PCMTD2, TMEM64, COX6C, CFD, POMGNT1, ZNF76, MRPL21, S100A16, HSPG2, VCP, CAPNS1, EARS2, PRCP, COL16A1, RPS7, TMEM220, MFAP4, AAMP, EIF3C, GLUL, FBLN1, DCAF10, DNAJC21, ACTA2, ENTREP3, IGFBP6, FKBP9, NPC1, BPNT2, DNAH14, GNA11, ADAMTS6, ICE1, FRMPD1, BRD4, QSER1, CSAD, EPB41L5, RBMS2, TJP1, MAP2K3, LMTK2, TSLIG1, EMP3, GUK1, VMA21, RAB2B, CRIM1, VAPB, PITPNA, FAXDC2, KMT2C, STK11, OXR1, ARHGAP24, RPS26, FAM13A, HP1BP3, KAZN, SKIC3, LRRTM2, P4HA2, SEC23A, DGCR2, QTMAN, ERC1, CEP295, ASPSCR1, CEP95, BRD7, UBE2D3, NHSL1, UACA, PNISR, MTMR1, EIF2B2, RREB1, HIKESHI, CEP170, FKRP, NDUFAF6, SCAND3, SLC15A3, GLUD1, GULP1, INTS6, MRPL13, UBE2J2, LAMA3, ZNF217, WWP2, KAZALD1, SLC35F5, STAU1, ZZZ3, CASK, CLNS1A, SRPK2, UBL5, CYLD, UTP6, RNF34, MRPS7, MRRF, AASDH, DGKZ, CHAMP1, ZBTB46, ANGPT2, ATF7IP, NUTF2, MEF2D, CCNI, MPDZ, DAZAP1, RHOQ, GART, CCDC14, TNNT1, ZFYVE16
